Gene lists read by software from the paper's tables and supplementary files (Rummagene). Names were converted to human gene symbols, whatever the organism studied; row order is not kept.

Genes (47): ABCD3, ACAA1, ACTA1, ACTN1, ALAS2, ANGPTL4, ARCN1, ARHGEF2, ATF4, AURKA, B4GALT1, C2, CASP3, CDH16, CDKN1A, COL3A1, CXCL10, CYP1A1, F2, FABP4, FADS1, FDPS, GREB1, GSR, IL4R, JAG1, KLK3, MAPK8, MX1, MYC, NDUFS3, NXF1, PAX6, PCNA, PDHA2, PGK1, POLR2H, PTPRC, SCP2, SHH, SLC19A1, SOCS2, STAT1, TFF1, TGFBR1, TJP1, VCAN
Column: 42003_2021_2140_MOESM6_ESM.txt--JUNB
Caption: Supplemental Data 3

Genes (48): ABCD3, ACAA2, ACOT8, ADIPOQ, ALDOA, BRCA2, BTG2, C1S, CA12, CASP9, CCL2, CCNA2, CISH, CLASP1, CLDN7, COL5A2, CTNNB1, CYP51A1, DDIT4, FAH, HERPUD1, IL12B, IL6ST, ISG15, ITGA2, KLK2, MRTO4, NEUROD1, NFIB, NHERF1, NOTCH3, PDK1, PIK3R3, POLR2A, POSTN, PPOX, PRDX2, PROC, PSMD8, PTCH1, RHCG, SLC6A8, SMAD7, SPTBN2, TMED10, TNNI2, TSSK2, UQCRB
Column: 42003_2021_2140_MOESM6_ESM.txt--CXCL2
Caption: Supplemental Data 3

Genes (48): ACADL, ACOX1, ACSL3, ACTN3, BAK1, C1S, CALR, CCL5, CCP110, CFB, COL5A1, COPB2, DCXR, DFFA, ENO1, FECH, FGFR3, FSTL1, GBE1, GRB2, IDI1, IFIT1, ISL1, JAG2, KIF11, MAL, MDM2, MYL1, NDUFS2, NHERF1, NOTCH2, NRCAM, OAS1, PARN, PIM1, POLR2G, PPARG, PSMD7, SLC27A2, SPRY2, STAT1, TGFB1, TGFBR3, TMEM97, TNP1, TOP2A, TPD52L1, TXNRD1
Column: 42003_2021_2140_MOESM6_ESM.txt--ATF3
Caption: Supplemental Data 3

Genes (49): ACADM, ACSL1, APH1A, C1R, CASP7, CCNB2, CCNG1, CDC5L, CENPE, CLDN19, CYP1A2, EXOSC4, FBN1, FDFT1, FPR1, HBEGF, HK2, HMBS, HSD3B7, IFIT3, IL12A, IL1R1, IL2RA, KIF23, LIPE, LRPAP1, LYPD3, MMP14, MX1, MYB, NFKBIB, NKX2-2, NOS1, NOTCH1, NRP1, PFKL, PIAS1, POLR2E, PRSS23, RAB14, RRP9, SDHA, SET, SMURF2, SOD1, TFPI, TNNC1, TPI1, ZPBP
Column: 42003_2021_2140_MOESM6_ESM.txt--NFKBIA
Caption: Supplemental Data 3

Genes (49): ACOT8, ALDOA, ALS2, ANXA9, ATP7A, CA12, CAMKK2, CCL20, CD3E, CENPA, CFLAR, CKS2, COL1A1, CSF2RB, DGAT1, DHCR7, DLG1, DLL1, DPEP3, ECH1, F10, FAS, GCLC, GSTA3, GYPB, HES1, HSD17B4, HSP90B1, HSPA2, IFI44, IFIT3, MAP2K6, MMP16, PCSK1, PDE6B, PES1, PFKP, PGK1, PKHD1, POLR2J, RBP4, SCG2, SERPINE1, SMURF1, SNRPA1, STC1, TNFRSF4, TNNC2, UQCRC1
Column: 42003_2021_2140_MOESM6_ESM.txt--TNFAIP3
Caption: Supplemental Data 3

Genes (47): ABCC1, ACOX1, ADAM2, AKR1D1, ALAD, AMOT, ARF6, ATP6V0A4, AXIN2, BIRC3, BIRC5, BMPR2, CAT, CCND1, CD3D, COPB1, CYP2J2, DCLRE1B, ECI2, ENO2, ERO1A, FN1, HSD11B1, IFI35, IGFBP4, IL1A, LPL, MAPK9, MMP14, MYH3, NDUFA9, NKX3-1, NKX6-1, PDZK1, PLG, POLR2F, POLR2H, RAN, SIDT1, SLC7A5, SOCS1, SOCS3, SQLE, TFB2M, TJP1, TOB1, XBP1
Column: 42003_2021_2140_MOESM6_ESM.txt--PTGS2
Caption: Supplemental Data 3

Genes (48): ABCD2, ACSL1, ACTL7B, AKT1, ALAS1, ALDOB, ANXA9, C1R, CD28, CDC20, COL17A1, COL6A3, CPT2, CRYBG1, CTSC, CXCL8, CYP27A1, DNMT1, EHHADH, ETV4, EXOSC5, EXOSC9, FZD1, GADD45A, GPX4, HMGCS1, IRF7, LAMP2, MAP2K5, MYL11, MYO9B, NDUFS4, NTF3, PGM1, PMAIP1, POLR2C, PSEN2, RHD, SERPING1, SKIL, SLC2A2, SRSF2, STAT3, SYBU, TMPRSS2, TNFRSF9, UNC5C, VEGFA
Column: 42003_2021_2140_MOESM6_ESM.txt--CXCL1
Caption: Supplemental Data 3

Genes (48): ACSL3, ADGRG1, ADH1C, AGGF1, ALDH3A2, APPBP2, CASP8, CCL7, CD36, CELSR2, CTSL, DONSON, EGFR, FZD1, G3BP1, GAPDHS, GLRX, GSTK1, GYPA, HSPA5, IFIT2, IPO4, LYN, MAPK1, MPO, MYH9, NDRG1, NDUFS1, NECTIN1, NPY1R, NSDHL, OSMR, PEX1, PF4, PHLDA3, PLK1, POLR2K, PSEN2, RSAD2, SCN10A, SEC11A, SERPINE1, SHROOM2, SKI, TNNT3, TUBA4A, VEGFA, XBP1
Column: 42003_2021_2140_MOESM6_ESM.txt--IER3
Caption: Supplemental Data 3

Genes (49): ACVR1, ATF3, C4BPB, CCL22, CENPN, CLDN9, COL1A2, CYP8B1, DCX, DUSP6, EED, F5, FZD7, GPAM, GTF2H3, HCLS1, HEY1, HK2, HSD17B4, IFI44L, IGF2R, IL2RG, JUN, LSS, MIX23, MXI1, NDUFA2, NDUFAF4, NOTCH4, OAS2, PDZK1, PLCB4, PLCG1, PRDX1, RRAGD, SELENBP1, SERPING1, SLC1A5, SRPX, STARD7, TAP1, TAS2R4, THBD, TJP3, TNNT2, TTK, TUBA3C, TUBGCP3, UGDH
Column: 42003_2021_2140_MOESM6_ESM.txt--CD83
Caption: Supplemental Data 3

Genes (49): ADIPOR2, ALDOC, ASL, BCL2L11, BLVRB, BMPR1B, C2, CASQ2, CCNE1, CDH3, CDKN2B, CKAP5, COL4A1, COPE, CPT2, CXCL11, DTNB, DTX1, EXOSC1, FGFR1, GINS1, GLI1, HK2, IFITM1, IFNGR1, IL18, LDHC, LEF1, M6PR, MDGA1, MET, MLYCD, MMP13, MVD, NDUFS8, NOC4L, NPM1, NRIP1, PGR, PKM, PMEPA1, PNPLA8, POLR2D, PRC1, PRDX6, SCG5, SPCS1, TAP1, TRIB3
Column: 42003_2021_2140_MOESM6_ESM.txt--CCL20
Caption: Supplemental Data 3

Genes (49): ACAA2, ACTC1, AXIN1, BUB3, CCR7, COL4A2, CRTAM, CTNND1, CYP4A11, DDX25, DLL1, EIF2AK2, EPHX1, ERCC3, ETV5, EXOSC5, F12, F7, FOXA2, GCLM, GINS4, GPI, GSK3B, GYPE, HK2, HTR1D, IFI27, IRS1, LDLR, MAF, MCL1, MLPH, MYC, NCOR2, NDC80, NQO1, PEX11A, PHLDA1, PHYH, PPT1, RACGAP1, RET, SDHB, SFN, TFRC, THY1, TMEM8B, TNFRSF21, TYK2
Column: 42003_2021_2140_MOESM6_ESM.txt--CXCL3
Caption: Supplemental Data 3

Genes (49): ALAS1, AP3S1, ASNS, CCND2, CDH1, CFI, CTSS, DDB2, DDIT3, DECR1, EDN1, EIF3D, ETFB, FADS1, FZD5, GCK, GRPEL1, GYPC, H2AZ1, HSPB8, IFNG, IL13RA1, IL1B, IL2RB, IRF9, ITGB2, KIF11, LDHA, MAP2K3, MAST3, MXI1, MYB, MYOM1, NKD1, NNT, PREX1, PRM2, PTPRM, RETSAT, RSAD2, SERPINE1, SLC27A5, SLIT1, SRM, THY1, TM7SF2, TXN, VCAN, ZMAT3
Column: 42003_2021_2140_MOESM6_ESM.txt--MAFF
Caption: Supplemental Data 3

Genes (49): ACOX1, AKT2, AKT3, ALDOC, ARFGAP1, ARHGEF3, ATP5PO, BET1, CD3G, CD40, CDK6, CDKN1A, COL5A2, CTLA4, CYP7B1, DDB2, ECH1, EGR3, EPB42, EXT1, GSTM4, ICAM1, IGFBP3, JUNB, LGMN, LIG1, LIMA1, MAFB, MAML2, MMP2, MX2, MYL4, NUSAP1, OASL, PA2G4, PCSK9, POLR1C, SLC27A2, SLC2A1, SLC6A3, SOD2, SPTAN1, TCP11, TLR2, TMEM97, TPBG, WNT5B, XPO1, ZBTB10
Column: 42003_2021_2140_MOESM6_ESM.txt--NFKB2
Caption: Supplemental Data 3

Genes (49): ACADM, ATP5MC3, C3, CD86, CKS2, CLCN3, CLDN8, CUL1, CXCL9, CYP27A1, CYP2C18, DIABLO, EBP, ECI1, EGR3, EI24, EIF2AK2, EPHB4, FBL, FEN1, GNL3, HEY2, HMGCR, IFNGR2, IFRD1, INS, IRF1, ITGAV, KRT19, MAD2L1, MYBPH, NFIL3, NOTCH1, NUMA1, P4HA1, PEX13, PIAS2, PLG, PPBP, PRDX4, RAC1, SIPA1L1, SLC25A10, SLC4A1, SMAD1, TGFBI, VCL, WFS1, XPC
Column: 42003_2021_2140_MOESM6_ESM.txt--TNFAIP2
Caption: Supplemental Data 3

Genes (49): ADM, AP2S1, ARL3, ARRB2, BAX, C1QA, CD83, DCBLD2, EIF4A1, ELOVL5, F9, G0S2, GUSB, HADH, IFIT2, IL10, IL10RB, IL6, JAG1, KIF2C, LRIG1, MCM2, MYH7, NDUFS7, NOLC1, NR1D2, NRP2, OAS3, PAPOLB, PCNA, PDX1, PERP, PEX14, PEX26, PLOD2, PSENEN, PTS, RHCE, RIPK1, SCD, SELENOS, SERPINA5, SHROOM2, SMAD6, SPARC, SPCS3, SPTBN1, SRPRB, TGM1
Column: 42003_2021_2140_MOESM6_ESM.txt--HBEGF
Caption: Supplemental Data 3

Genes (49): ABCC8, AGXT, AKT1S1, ATP5F1A, ATRN, BIK, CANX, CASP1, CLTC, CTSO, CXCL10, CYB5A, DDIT4, DNAJB9, FABP1, GABRA3, GHRL, IDH1, IKZF2, IL1B, IL6, INSIG1, JUNB, KCNJ8, KDM4B, KIF2C, LUM, MAML1, MCM4, MKI67, MYH8, NECTIN3, OAZ3, OLFM1, P4HA2, PCDHB1, PDLIM1, PFKFB1, PMVK, POLR2I, PPP1R15A, RHAG, SCP2, TLE3, TNFSF10, TUBA4A, UBE2N, WDR43, WNT5A
Column: 42003_2021_2140_MOESM6_ESM.txt--KLF6
Caption: Supplemental Data 3

Genes (49): ACOX2, ACTN2, ACTR2, ANXA2, AP2M1, APP, ATF3, AURKB, BCL10, CTSV, CUL1, ENO1, FABP2, GZMA, HSD3B7, IAPP, IL10, IL1A, IL1R2, IRF8, IRF9, KAT2A, KIF5B, LAMC1, LYN, MCM5, MVK, NAP1L1, NDUFV1, NECTIN2, NGLY1, NPY1R, PEX7, PGAM1, PGR, PHF7, PSAT1, RABEPK, SORBS1, SUPT4H1, TAL1, TAP1, TGIF1, THRB, TLE1, TLR2, TMPRSS6, TSPYL2, TXNRD2
Column: 42003_2021_2140_MOESM6_ESM.txt--BIRC3
Caption: Supplemental Data 3

Genes (49): ACADS, ADAM9, ADD3, BAX, BID, BIRC3, CBX3, CD4, CLDN14, CORO1A, COX5B, CROT, CXCL10, DGAT1, EPHX1, FURIN, GAS1, GNAI1, GNPAT, HADH, IL1R1, IL3RA, JAG1, L1CAM, LAMTOR5, LOX, LPL, MARCHF8, MCM7, MMP9, NFYA, NOP16, ODF1, PFKP, POLD3, PRKAR2A, PYGB, RER1, RHOBTB3, SCNN1A, SP110, SRP9, TNFRSF18, TNNI1, TPX2, TTK, UBE2J1, WNT2, YPEL1
Column: 42003_2021_2140_MOESM6_ESM.txt--PLAUR
Caption: Supplemental Data 3

Genes (48): ABCD2, ACRBP, AK4, APC, ATF3, CALM3, CALR, CCT3, CD69, CDKN1A, CDKN1B, COL3A1, CRYAB, CYP39A1, DDX60, DHRS3, DTX4, ELK4, FASTKD4, FGF9, FLOT2, G6PD, HIBCH, IFI44, IFNAR1, KIF1B, LAMC2, LCAT, LCK, LDHA, MELK, NEUROG3, PLG, POLR3GL, PROZ, PTPRC, RYR2, SC5D, SESN1, SMAD3, SMC4, SPTB, TPD52L1, UCK1, UQCRH, WNT6, XBP1, YWHAB
Column: 42003_2021_2140_MOESM6_ESM.txt--ZFP36
Caption: Supplemental Data 3

Genes (49): ABCA3, ABCC4, AREG, ARF1, ATXN1, BST2, BUB1, C1QBP, C1QC, CASP3, CCN2, CEP250, DCBLD2, DDX18, ECM1, ELOVL2, FADS2, FAM162A, FDXR, FKBP1A, FOXO1, GADD45A, GDNF, HMGCL, HRAS, ICAM1, KHSRP, MMP1, MMS22L, MSRA, MTHFD2, NCK1, NDUFA1, NKX6-1, P4HA1, PLAUR, POLR3C, PTCH1, SAP30, SCP2, SGCG, SLC25A17, SLC35D1, SPP1, THY1, TNFRSF1A, UBE2L6, UROD, YBX2
Column: 42003_2021_2140_MOESM6_ESM.txt--ICAM1
Caption: Supplemental Data 3

Genes (49): ADAM19, AKAP7, AKT3, ATP5F1C, C2, CAMK1D, CAP2, CCRL2, CENPF, CFB, CSNK2A2, CYP7A1, DDIT3, DECR1, DNAJC3, ELOVL5, FADS2, GSS, GTF2B, HBQ1, HMGCR, HRC, HSD17B11, IL17RB, INHBA, MAP3K7, MBP, MYD88, NAA38, NCOR2, NF1, NIP7, NRP1, OCRL, PAFAH1B1, PDK1, PEX2, PFKFB3, PIDD1, PMM2, PPARD, RASGRP1, RET, TAGLN, TIMP1, U2AF1, USP18, VASP, XAF1
Column: 42003_2021_2140_MOESM6_ESM.txt--JUN
Caption: Supplemental Data 3

Genes (49): ACAA1, ACVR1B, ALDH1A3, AMBN, AQP9, ATP5F1B, ATP8B1, BMP1, BMPR1A, CDC42EP2, CDKN1B, CDKN2C, COL7A1, DCAF11, DKK4, DPP4, EXOSC2, FAM162A, FMO3, GCG, HACL1, HLA-A, HSD17B7, ICA1, IDH1, ITGB1, KAT2A, NAA11, NASP, NRIP1, OLR1, PIKFYVE, POLR1D, PRDM2, PSMB8, RACGAP1, RASA1, SAT1, SLC2A3, SP110, SRXN1, TFPI, TMBIM6, TNNT1, TPBG, UBE2L3, VEGFA, VLDLR, WDR74
Column: 42003_2021_2140_MOESM6_ESM.txt--EGR3
Caption: Supplemental Data 3

Genes (49): ANXA13, ASS1, AZGP1, BNIP3L, BYSL, CDKN2A, CENPE, COX7B, CSF3R, CTNNB1, DES, DPP4, EFNA5, EREG, ERMAP, ETS2, FOS, HAO2, HDAC2, HEYL, HIPK2, IDH1, IFIH1, ITGB2, KIF3B, KLK1, LFNG, LOXL2, ME1, MON2, NCBP2, NOP14, NQO1, NUDT21, OASL, PDGFA, PIPOX, SDC1, SSBP1, TALDO1, TBK1, TFF1, TNF, TOGARAM1, TSPAN1, TULP2, VWF, WARS1, ZYX
Column: 42003_2021_2140_MOESM6_ESM.txt--IL1B
Caption: Supplemental Data 3

Genes (49): ABHD2, ACTN4, ACTR3, ADAD1, ADAM8, AEN, AKR1C3, ARFGEF2, ATF6, BATF3, BST2, C3AR1, CCDC88A, COL6A2, DKK1, EGLN3, EIF2AK1, FGA, GSN, HIPK2, HLA-DQA1, HSD17B11, HSPD1, ITGB3, KIF23, KLKB1, MAPT, MGLL, MYOZ1, NELFE, NUP205, OXSR1, PAX4, PEX6, PSMB8, PTK2, RTN1, SCD, SDC2, SDHD, SERPINA10, SKP1, SLC34A3, SREBF2, SRSF1, TAP1, TFF3, TPI1, TST
Column: 42003_2021_2140_MOESM6_ESM.txt--BCL2A1
Caption: Supplemental Data 3

Genes (49): ALOX12B, APP, BHLHE40, CD1D, CD59, CLDN4, CPOX, CRAT, CRMP1, CYCS, E2F1, E2F5, ERO1A, F11, FKBP4, GLRX2, GNA15, GTF2F1, HYOU1, IFI44L, ITGAV, KIF15, KLF10, LGALS3BP, MCCC1, MLYCD, ORC6, P4HA1, PC, PCYT2, PLK4, PPM1D, RBX1, REG1A, RYR1, SAT1, SCNN1A, SLC22A1, SLCO2A1, SLPI, SMAD3, SOD1, SYCP1, SYT13, TCF7, TCP1, TMED2, TNFSF10, UBE2C
Column: 42003_2021_2140_MOESM6_ESM.txt--PPP1R15A
Caption: Supplemental Data 3

Genes (49): ABAT, ACSS2, ACTR2, ADAR, B4GALT7, BIRC5, BMP2, CADM3, CALCB, CASP6, CD80, CMKLR1, CR2, CSRP3, CXCL1, DBI, DDX4, ERCC5, FOXO3, GNPAT, GSTM3, GSTO1, HMOX2, IFITM3, KDM3A, MCM2, MCM6, MPP1, MYD88, MYH9, NAPG, NDUFA6, NOP2, PCBD1, PCNA, PEX11B, PGLYRP1, PGM1, PRKG2, PTGER2, RAB27A, RRP9, SCGN, SLC27A2, SLC7A1, TCF7L2, THBD, THBS2, WNT1
Column: 42003_2021_2140_MOESM6_ESM.txt--ZC3H12A
Caption: Supplemental Data 3

Genes (49): A2M, ADAM12, ARG1, ARRB1, ATF3, BTG1, CCND3, CCNG2, CNTROB, COL16A1, DDX60, DENND5A, DHCR24, EIF3B, ENG, FBP2, FES, FGGY, FLNB, FURIN, GCNT1, GLRX5, HLA-DRA, HNF1A, HSD3B1, HSPB1, IDH1, ISG20, ITGA3, ITPR2, LIG1, LONP2, MCM3, MLF1, MMP11, MMP15, NDUFAB1, NOP56, NUMB, PLK4, PPAN, PTGER4, REEP5, RETSAT, SEMA3B, SQSTM1, TMX1, VAV2, VEGFA
Column: 42003_2021_2140_MOESM6_ESM.txt--SOD2
Caption: Supplemental Data 3

Genes (49): ABCA2, ADAM17, ADH4, APC, ATP2A1, BCL2L13, CDO1, CELSR1, COX8A, CSF2RA, CXXC1, ERCC1, FASLG, GBP2, GPER1, IDH1, IGFBP3, ITIH5, LAP3, LDHA, LFNG, LGALS3BP, LIF, MMP10, MMP11, NF1, NF2, NNMT, NOP56, PAM, PFKP, POLE, PSMD14, PTTG1, RUNX1, S100A10, S100A4, SLC25A4, SLC2A1, SLC2A4, SORD, SPRR3, SQSTM1, STXBP1, TEKT2, THY1, TSPAN5, TXNIP, XBP1
Column: 42003_2021_2140_MOESM6_ESM.txt--NR4A2
Caption: Supplemental Data 3

Genes (49): ACO2, ATP6V1B1, B4GALT1, CDK1, CELSR2, CHGA, CHPF, CKM, CNTFR, DVL2, EGR3, ERCC4, ETHE1, F8, FIS1, FMO1, GBE1, GBP4, GYS1, HAO1, IGFBP1, IL15, IL15RA, IL2RB, IRF1, LLGL2, MSX1, NDUFB4, OSBP2, PHTF2, PPM1A, PRIM2, PRKCA, RCL1, RND3, RPS6KA1, SCAMP1, SLC19A2, SLC25A10, SNRPA, SPATA6, SPOCK2, SPR, STK39, SUCLG1, TLR1, TMEM158, TPM1, TSC1
Column: 42003_2021_2140_MOESM6_ESM.txt--IL1A
Caption: Supplemental Data 3

Genes (49): ACHE, AGR2, ALDH9A1, ANK1, ATP5MC1, B3GAT3, CD44, CDC27, CDH2, CDKN2B, CNOT4, DTX2, ECH1, EDN1, F10, GADD45B, GAPDH, GPX3, HLA-G, IER3, IRF8, IRF9, KIF4A, LGMN, ME1, NAMPT, NEXN, NPM1, PEX16, PEX6, PGK2, PLPP3, PLSCR1, POLD4, PPARD, PTPN11, PWP1, RAB31, RAD51AP1, RTN4RL1, SERPINH1, SH3GL2, SVIL, TNFAIP3, TPD52, VDR, VNN1, VTN, XIAP
Column: 42003_2021_2140_MOESM6_ESM.txt--RELB
Caption: Supplemental Data 3

Genes (48): ABCB4, ABCD1, AIMP2, APEX1, BHLHE40, CBS, CDH1, CDH6, CHST12, CNTRL, CTSB, CYC1, DCP2, EHHADH, ESPL1, FAS, HLA-DMB, HPN, HSPA2, IDI1, KRT19, MAPKAP1, MMP2, MYBL1, MYOM2, NCOA6, NCSTN, NELFB, NFE2, NR3C1, NRP1, NUPR1, OPRK1, PCSK2, PDGFC, PHYH, PML, POR, PRDM1, PSMB9, RAB2A, RFC2, SCAF4, SHOX2, ST3GAL6, TIMP1, TP53, UPK3B
Column: 42003_2021_2140_MOESM6_ESM.txt--TRAF1
Caption: Supplemental Data 3

Genes (49): ACRV1, ACSL1, ADAM15, AHSP, ALDH9A1, ANGPTL4, APOH, B2M, CCN5, CDK5R1, CDKN2D, COG2, COL11A1, CTSB, FBXW11, GALNT3, GAMT, GUSB, HAX1, HDAC5, HERC6, HS2ST1, ID1, IL18, IL7, INSM1, ITGB8, MAD2L1, MREG, MYL6B, NCOA3, NDRG2, NDUFB6, NOTCH1, OLFM1, PDIA6, PIM3, PLCB1, PML, PSMG1, RFC2, RPA2, RRP12, SERPINA1, SOD1, SULF2, TUBGCP5, TXNL4A, YTHDC1
Column: 42003_2021_2140_MOESM6_ESM.txt--BTG2
Caption: Supplemental Data 3

Genes (48): ABCB1, ADAM10, ATP5F1E, ATP6V0D1, BAK1, BLVRB, CCND2, CD79B, CLPB, CTSO, EEIG1, ELL, ETS1, FASN, HADHB, HNRNPR, IFIH1, IGFBP2, IGFBP6, IL4, JUN, KIF4A, LEFTY2, MAP7, MBL2, MGST1, MLYCD, MPI, NEK2, PPARG, PPRC1, PRG2, PRODH, PSPH, PTAFR, PTK2, RAF1, RPA3, RRAD, SAMD9, SPTA1, SST, THBS1, TPM2, UPB1, VAMP3, VLDLR, YWHAG
Column: 42003_2021_2140_MOESM6_ESM.txt--DUSP1
Caption: Supplemental Data 3

Genes (48): ABCC1, ABCG8, ADGRL2, ADM, AHR, BRCA1, CAMK4, CD40LG, CDKN1C, CMPK2, COX5A, CRISP2, DCXR, DNAJB9, EBI3, ECH1, ECHS1, ELP4, ERGIC3, F13B, FAP, FLNB, FRAT1, GNPDA1, HADH, ISOC1, JAG2, KIF22, LGALS3, LYN, MAP2K3, MAPRE1, MMP9, MSMB, MYL2, NAMPT, NDUFAB1, OPHN1, PREB, PRF1, PSMB2, RYR1, SERPINE1, SUV39H1, TAF10, TCOF1, TNF, UBE2L6
Column: 42003_2021_2140_MOESM6_ESM.txt--MAP3K8
Caption: Supplemental Data 3

Genes (48): ACADS, AKR1A1, AQP9, ATF5, BGN, BNIP3L, CBLB, CD247, CDKN1A, CKMT2, CLTB, CSNK1E, DAP, DLG1, DOP1A, FGD6, FKBP5, FTL, GATA3, GPD2, GPR19, HMMR, HPRT1, IFI27, IFITM3, INHBE, LAMB3, LDB1, LOX, LUM, MCM5, NINJ1, PDCD4, PLAUR, PTGES, RPTOR, RRM2B, SEC31A, SRPRB, STC2, TIMP1, TMPO, TNFRSF1B, TRIM33, UQCRC2, WNT7A, YWHAH, ZC2HC1C
Column: 42003_2021_2140_MOESM6_ESM.txt--ETS2
Caption: Supplemental Data 3

Genes (48): ADAR, ADIG, AFAP1L2, AKAP4, ANXA5, ATOX1, ATP2B4, BCL2L11, BHLHE40, BIN1, BRCA2, CA2, CALCR, CCND1, CFL1, CLDN11, COX6A1, CRLF2, CTSV, CXCL6, DPYSL2, EPHX2, FOS, GCK, GOSR2, HERC3, HK2, IGFBP3, IL2, ISOC1, KPNA2, MCM6, NDRG1, NFKB1, PAK3, PDK4, PDP1, PPFIA4, RAB31, RBPJ, RETREG1, RTP4, SERPINH1, SLC22A4, SLC29A3, SUPT5H, UBE2T, VAMP4
Column: 42003_2021_2140_MOESM6_ESM.txt--F3
Caption: Supplemental Data 3

Genes (46): ABCD1, AHCY, ATP5F1D, B3GAT1, BCL2L1, BTG3, C4BPB, CBX3, CCNA1, CDH4, CDK4, CDKN3, CLIC2, ECHS1, EDN2, FSTL1, FZD8, G6PC2, HLA-DMA, HSD17B10, HSPA9, IGFBP4, IL2RG, INHBA, LHX2, LY6E, MMP8, MYH1, NIPBL, NME1, NR1H4, PGM3, PLK1, PPFIA4, RPA3, S100A10, SERP1, SIAH2, SPP1, STAT2, STK25, TJP1, TNFRSF1B, TP53INP1, VPS4B, WDR90
Column: 42003_2021_2140_MOESM6_ESM.txt--SDC4
Caption: Supplemental Data 3

Genes (46): A2M, ALDH1A1, CCT6B, CD14, CD160, CDC25A, CDK1, CHKA, CHPF2, COMT, COX6C, DNAJC12, EGLN2, ENO3, ETV1, F2R, FBXW7, GABARAPL1, GPRC5C, HMGCL, HOMER2, HSPA5, IRS1, MAFF, NAPA, NFKBIA, NFYB, OSM, PEX14, PEX19, PKLR, PLEK, PLK1, POSTN, QDPR, RASA1, SAMD9L, SLC20A1, SNAPC5, SNRPD1, STAT1, STAT2, TP53, TRAF2, TRAK2, ZNF185
Column: 42003_2021_2140_MOESM6_ESM.txt--EGR1
Caption: Supplemental Data 3

Genes (46): ACADVL, ACSL5, ADIPOR2, AOX1, ATP5PF, C5, CDK9, CLEC4A, CS, CXCL9, DDIT4, EEF1B2, EGLN3, ELL2, ERCC2, FLII, G6PD, GCLC, GNAS, GNGT1, GP9, GSTM2, H2AX, IRF4, LIF, LMO2, LY6E, MCM3, MMP10, MSX1, MYC, NEK2, NHP2, NPC1, PACRG, PHB1, PLK3, PTPN1, SATB1, SKP2, SLC19A2, SORBS3, SSRP1, THY1, TIAM1, TNFSF10
Column: 42003_2021_2140_MOESM6_ESM.txt--IL6
Caption: Supplemental Data 3

Genes (46): ACAT2, ALDH9A1, BNIP3L, CCND2, CDC25B, CFB, CLDN8, DCTN1, ECH1, FXYD1, GSG1, H2AX, HEY2, HSD17B11, HSD17B4, HSPD1, ID3, IFITM2, IL10RA, KEL, LGMN, MASP2, MCM4, MDH2, NDUFB3, PLAUR, PTPN2, RASA2, RFC3, SBNO2, SLC1A4, SLC22A12, SLC2A3, SPP1, SRGN, SRP14, STX7, TIAM1, TNFSF15, TOP2A, TSPAN13, UAP1, UBE2N, WASF1, XPC, ZC2HC1C
Column: 42003_2021_2140_MOESM6_ESM.txt--TNF
Caption: Supplemental Data 3

Genes (45): ADCY2, AK1, AMACR, AVPR1A, BMPR2, C3, CA4, CAD, CASP4, CDK4, CHST6, CXCL12, DDAH2, DHCR24, EDAR, EVL, FGG, FHL2, FZD2, HELZ2, HEY1, IDH3B, IFNGR2, IGFBP3, IL1B, INHBA, JUNB, MCM6, NOG, NR4A1, NTNG1, PLA2G4A, PLK4, PNP, RANBP10, RPA2, SEC22B, SEC24D, SLC25A1, SLC7A5, SPMAP2, TNC, TOP2A, TPM3, TSPAN7
Column: 42003_2021_2140_MOESM6_ESM.txt--KDM6B
Caption: Supplemental Data 3

Genes (45): ACADL, ADGRE1, ADH1C, ARID4B, BCL2, BIRC5, BMPR1A, C8A, CDC6, CDKN1B, CLDN15, CSF1, CXCL11, CYP46A1, DMD, DUSP2, ELOA, ELOVL5, F2, GLS, HDAC11, HGFAC, HSPA4L, ITGBL1, KCNMB1, LMAN1, MAP3K8, NFIL3, OGDH, PGLS, PLSCR1, PTPA, RAB31, RPL18, SCUBE1, SSR1, TFPI2, TLR3, TNFRSF12A, TRIAP1, TRIM10, TRIM21, TRIO, VPS45, XBP1
Column: 42003_2021_2140_MOESM6_ESM.txt--NFKB1
Caption: Supplemental Data 3

Genes (44): ADH7, ARHGEF11, BAK1, CASP4, CCNB2, CCNF, CDC34, CLU, CREBBP, CST8, CX3CL1, EDEM1, EMP1, F11, FOS, IFNGR2, IGFBP3, IL12B, IL18R1, LPAR1, LSP1, MYBBP1A, NDUFB8, NID2, NUDT19, PEX13, PGAM2, PGK1, PKP3, PLAU, PMAIP1, PMEPA1, RHOB, SLA, STX16, TAF12, TENT5C, THBS3, TOB1, TRIM21, TSPO2, USP18, VAV3, ZAP70
Column: 42003_2021_2140_MOESM6_ESM.txt--LIF
Caption: Supplemental Data 3

Genes (44): ADAM9, AREG, CCND2, CD74, CDADC1, CHRNB1, CHST1, CROCC, CSF1, CYP26A1, CYP26B1, DCC, DDX18, DDX39A, EDC4, ERRFI1, FGF6, GRPEL1, ID2, IDH1, INPP4B, ITGB5, KATNB1, MCM5, MMP14, MYC, NDUFA6, NECTIN4, NELFCD, PARP14, PRDX5, PRKCA, PTGS2, PTS, RBPJ, RHOB, RRM2, STAG3, STX4, SURF1, TNF, UROS, UTP20, YKT6
Column: 42003_2021_2140_MOESM6_ESM.txt--PTX3
Caption: Supplemental Data 3

Genes (43): APAF1, CD40, COX6B1, CRAT, CTPS1, CTSC, CXCL6, ECSIT, EIF2AK3, EPSTI1, FKBP5, GPC1, GPX3, GSN, HHEX, HK1, HMGB2, HSPA1L, HSPE1, JAM3, KIF5C, KRT4, LMNB1, MAOA, MCCC2, MGMT, MMP3, OVOL2, PEX11A, PF4, PPP1CA, PRC1, PRMT3, RPS2, RRP12, S100A1, SNX2, SPEG, STK25, TAF13, TRIB3, TRIM26, XK
Column: 42003_2021_2140_MOESM6_ESM.txt--FOSL1
Caption: Supplemental Data 3

Genes (43): ACLY, ANLN, ARFGEF1, BUB1B, C1S, CAPN2, CDH11, CITED2, CXCL13, CXCL16, E2F3, ETFBKMT, FARSA, FHL1, GBE1, GFUS, GLRX, GSTM3, HAO2, HSD17B6, IDE, LDHA, MTHFD2, NDUFB5, PARP12, PDAP1, PDGFA, PDGFRB, PRKCE, RALB, SELENOP, SERPINA6, SIAH2, SLC25A23, SNCA, SPTBN1, TAF6, TNFRSF9, TRAF2, TRIB2, TSKU, USP15, VIM
Column: 42003_2021_2140_MOESM6_ESM.txt--NR4A1
Caption: Supplemental Data 3

Genes (41): ABCB1, ACTN3, ADCY9, ALG1, ARF1, B2M, CAPG, CAVIN2, CDK5RAP2, CLTA, COXFA4, CR1, DNAJB8, EPHX2, GNMT, HSD17B7, INSL5, ISG20, ITGB4, KIF15, LOXL1, LTBR, LYN, MAP3K6, MARK3, NDRG1, NDUFS2, NMI, PLAT, RFC3, RIGI, RUVBL2, RXRA, SDCCAG8, SLC23A2, SLC7A11, SRPRA, TAF9, TNFRSF12A, TSPO, WWTR1
Column: 42003_2021_2140_MOESM6_ESM.txt--JAG1
Caption: Supplemental Data 3

Genes (43): ACTG1, ACVR2A, BCAR3, BCL3, BLVRB, BSG, CCND2, CHEK1, CLN5, DUSP6, EZH2, FAS, FBLN5, FN1, GALK1, GFPT1, GP1BA, GTF2A2, IL13RA2, IL15, KRT19, LAS1L, LTBP1, MCEE, MKNK1, NDUFB1, NOLC1, PCP4, PEX5, PRDX5, PRNP, RALGDS, RASA1, RASGRP1, RNF31, RNPS1, SCARB1, SMC3, SSR1, ST3GAL4, TCAP, TMPRSS3, UBAC1
Column: 42003_2021_2140_MOESM6_ESM.txt--CCL4
Caption: Supplemental Data 3

Genes (42): ACAT2, AKT2, BCL10, CA1, CAMK4, CDK1, CFHR2, CHEK1, COL12A1, COX4I1, CTSH, EIF2S1, ERN1, GLA, HACL1, HLA-C, IL17RA, IPCEF1, ITGAV, JAG1, KMT2D, LDLR, LTB, M6PR, MUC1, MYLK, NLRC5, PEMT, PENK, PRPS1, PUS1, PXMP2, SELENOW, SERPINA3, SERPINB2, SERPINB5, THBS1, TUBGCP2, UBE2S, VPS37D, WSB1, XIAP
Column: 42003_2021_2140_MOESM6_ESM.txt--GCH1
Caption: Supplemental Data 3

Genes (42): ABCG4, ALDH1A2, AUH, B4GALT1, BBOX1, BDKRB1, CA2, CASP1, CHCHD10, COX7C, CXCL10, DGKA, ELN, ESPL1, FKBP14, FNTA, GOT1, GPD2, HSPE1, IFNGR1, IRF1, IRF4, KAZN, LGMN, LPIN1, MAOA, MYL3, NME1, NMI, NR1I2, NSD2, OLR1, PTEN, PYGM, RANBP1, RBPMS, SGMS1, SMC4, SQSTM1, TIMP1, TMEM8B, WFS1
Column: 42003_2021_2140_MOESM6_ESM.txt--CCL2
Caption: Supplemental Data 3

Genes (42): AK2, ARHGDIA, BSG, CACNA1A, CCR5, CDH11, CFH, CST7, CTNNB1, CYFIP2, FADS2, FBXO6, HDAC1, HMGB3, HPGD, HRH1, IDO1, IL9R, KYNU, LAMA3, MAK, MAP1S, MAPT, MCM5, MDH1, MKI67, MYH7, NR0B2, PDK1, PYGM, RNMT, RXRB, SLC27A2, SLC29A2, SPARC, STC1, TRIM14, TSPO, UQCRFS1, USO1, ZBTB17, ZC3H14
Column: 42003_2021_2140_MOESM6_ESM.txt--RCAN1
Caption: Supplemental Data 3

Genes (42): ALDH1A3, ALDH9A1, APOE, ARHGAP27, BRDT, CD40LG, CDC20, CNBP, COIL, COMP, DBF4, DCTPP1, DHPS, ERCC2, F3, FH, FKBP4, FN1, FOXO3, GPX8, GRK2, IARS1, IRF1, KLF4, LDB3, PDLIM3, PSMB10, PSMC2, RGN, RGS4, RSU1, SDHC, SLC35A3, SPDEF, STAM2, TDRD7, TFRC, TSG101, UBE2D3, WIPI1, WLS, ZNF292
Column: 42003_2021_2140_MOESM6_ESM.txt--DUSP2
Caption: Supplemental Data 3

Genes (42): AMMECR1, APOA1, ATP6V1F, BST2, BTG1, C8B, CD36, COL5A2, COX6A2, CXCL11, CXCL12, DHX58, DNM1L, DOCK4, FGF17, GALK1, GSR, HLA-DOA, HMGCS2, HSPB1, ICAM1, IP6K2, KLF1, LTBP2, MSH2, PHKG2, PLK1, PNRC1, POLE4, PPIF, PRDX1, PTGFR, RBBP8, SERPINE1, SPOCK1, SUPV3L1, TACC3, TLR7, TNFRSF12A, UBE2E1, UQCR10, YIF1A
Column: 42003_2021_2140_MOESM6_ESM.txt--EHD1
Caption: Supplemental Data 3

Genes (41): ADA, ADD1, ALAD, ANTXR2, BMP1, CA2, CCL2, CDC27, CDKN1C, CLDN18, COX7A2, DDIT3, DHRS3, EGFR, FABP3, GJB3, GLMN, IKZF4, ITGB7, KCNN1, KIF2C, KRT8, LAMP2, LMAN1, MCM2, MYC, OPTN, PARP9, PLIN2, PTGIR, PTPN21, RHOA, SAC3D1, SATB1, SERP1, SLC6A12, SORD, STAT2, TANK, TMPRSS3, VPS37B
Column: 42003_2021_2140_MOESM6_ESM.txt--IER2
Caption: Supplemental Data 3

Genes (39): ANGPTL4, AP3S1, C9, CD55, CDKN2C, CSRP2, DIO1, DKC1, DLGAP5, GBP4, GCH1, GPD1, GSTK1, GTF2F1, GUCY1A1, HLA-F, HMOX1, IL32, IL6, IMP4, INCENP, KAT2B, LIFR, MAL2, MYL7, NT5C3A, PNPT1, PRKAR2B, PRLR, PSMB9, RARA, RPL39L, SAMHD1, SELENOP, SUCLG1, TIMP2, TNFSF9, TRIB3, YIPF6
Column: 42003_2021_2140_MOESM6_ESM.txt--REL
Caption: Supplemental Data 3

Genes (40): ABCG4, ACO2, APOBEC3G, ARFIP1, ARHGAP5, AURKB, BTG2, CALCRL, CD9, CDKN1B, CITED2, CREG1, CSF2, DHRS7, EIF4EBP1, GJA1, GRWD1, HERC6, HLA-E, IFI44L, IL17RB, ITGB5, KLK8, LAMA3, LEPR, NARF, NDUFS6, NFIL3, PLPP1, PROS1, RFC4, RGS16, SLC1A4, SLC25A4, SLC2A5, SNAPC4, TIAM1, TRIM25, TSC1, VLDLR
Column: 42003_2021_2140_MOESM6_ESM.txt--CFLAR
Caption: Supplemental Data 3

Genes (41): AAAS, ALDH8A1, ANP32E, APOD, APOM, BCKDHB, CBFA2T3, CBL, CBR1, CD2, CDC25A, CDK2, CHRNA1, CLU, CMPK2, CSF3, DUT, EIF4A1, FAH, FANCC, FCN1, FOS, GCLM, GSN, HMGCS1, JMJD6, LAMC2, NDUFA7, PAPSS2, PCSK4, PLOD2, PPARG, PRDX1, PRKAB1, PROP1, PSME1, SPP1, STEAP4, TIMP1, TIMP3, UNG
Column: 42003_2021_2140_MOESM6_ESM.txt--RIPK2
Caption: Supplemental Data 3

Genes (40): ACLY, ALDH2, AURKA, BMP2, CCL5, CD9, DMAC2L, EIF2S1, EXT1, F2RL2, FBXO7, FH, GLDC, GOT1, GPR132, GRHPR, GUCY1A1, GZMK, IDI1, IL13, LEF1, LGALS7, MPHOSPH10, NASP, NET1, NR3C2, NRAP, PLAAT3, POLR1H, PSMA4, QSOX1, SAMD9L, SFN, SSPN, STOM, TFF3, TOR1AIP2, TRIP13, TSPAN8, WARS1
Column: 42003_2021_2140_MOESM6_ESM.txt--NFKBIE
Caption: Supplemental Data 3

Genes (40): ABCA6, ACOT2, BMPR1B, CASP1, CD9, CMKLR1, COL3A1, CTNNA1, CXCL3, DST, EPSTI1, F3, FAS, H1-0, H2AX, HRAS, HSD11B1, IFNGR1, IL4R, LRPPRC, ME2, MLLT10, NDUFV2, PDGFB, PRKCB, RFC4, RPS3, RTP4, SERPINE1, SLC29A2, SLC7A5, SOCS1, SRP19, STAG1, STX5, TATDN2, TGFBRAP1, TIMP3, TPI1, UGCG
Column: 42003_2021_2140_MOESM6_ESM.txt--NR4A3
Caption: Supplemental Data 3

Genes (40): AMPH, CCND1, CCND3, CD99, CFH, CLU, ELOVL6, FASLG, G0S2, GINS2, GNA14, GPX1, HEBP1, HMMR, ITPA, KCNH1, MVP, NAT1, NFKBIZ, NLRP3, NOS1, OXA1L, PDK2, PDK3, PLK2, PTPN2, RABGAP1, RETSAT, SCRN1, SERPINA5, SLC35B1, SLC5A6, SNRPG, SPAG4, STARD4, TGFB1, TMEM176B, UBA7, VCAM1, XPOT
Column: 42003_2021_2140_MOESM6_ESM.txt--PHLDA1
Caption: Supplemental Data 3

Genes (40): ABCC8, ADGRA2, ANKZF1, ART3, ASNS, BCL10, CASP1, CASP10, CCN1, CTNNB1, CYB5R1, DCC, E2F8, EIF4E, FADS1, FBXO5, FLNB, FSCN1, GJA5, HBD, IL15RA, IL4R, IMPA2, IQGAP2, JAGN1, KARS1, LSM4, MAP3K8, MDH2, MIOS, NDUFC1, P4HA2, PARP14, PHB2, POM121, PREP, PSME2, SEC31A, SLC22A5, TLR6
Column: 42003_2021_2140_MOESM6_ESM.txt--IER5
Caption: Supplemental Data 3

Genes (40): ADORA2B, ARAP3, B2M, BRCA1, BRF2, CA2, CCNB2, CHAC1, CITED2, CLN6, CLTC, COL16A1, DHCR7, EDIL3, EPHX2, GAPDHS, HSP90AA1, IGF2R, ITGA4, LAPTM5, LRP1, LTA4H, MXD1, MYF6, NUDT4, PECR, PF4, POLQ, PSMD14, RAB4A, RCHY1, RRAD, SNCB, SSB, TMEM97, TNFAIP2, UGP2, UQCR11, VAMP7, WFS1
Column: 42003_2021_2140_MOESM6_ESM.txt--TNFSF9
Caption: Supplemental Data 3

Genes (40): ALDOB, BCKDHB, CALD1, CAT, CD37, CD38, CDC25B, COL1A2, COL2A1, CSF2, CTSD, EIF4H, ENO2, EZH2, FBXO9, FGD4, GCH1, GNAI2, GP9, IDH3G, IFITM2, LPIN2, MYBL2, MYH2, MYOF, NDUFA5, NIBAN1, NPHP1, PCNA, PEX12, POLE3, PSMA4, PTGES, RFC5, SCAMP3, SLC26A2, STC2, TGFB2, TRIM5, TSC2
Column: 42003_2021_2140_MOESM6_ESM.txt--GEM
Caption: Supplemental Data 3

Genes (39): ABR, ACSL4, AIFM3, AP2B1, C1S, CAB39L, CAT, CD79A, CDH1, CLGN, CS, DUSP14, FAH, FGF22, GOT2, GPX3, IL6, INSIG1, JUN, MAGEE1, MAPK12, OLR1, PDIA5, PDK3, PLSCR1, POLD1, PPA1, RAD21, RAD23A, RPS27L, S100A9, SAC3D1, SMS, SRSF3, STC2, TGFBI, UGT2B17, UROS, WWC1
Column: 42003_2021_2140_MOESM6_ESM.txt--GADD45A
Caption: Supplemental Data 3

Genes (38): ATP6V1G1, CCN5, CCT4, CD38, CIDEA, CLP1, CPAP, CTSK, CTSZ, CYP2S1, ELMOD3, EMP2, ERRFI1, EXT2, FBLN1, FYN, GNMT, HPRT1, IDH2, INHBB, LAP3, MAST2, NABP1, NPY4R, PALS1, PGAM2, PLAUR, PPP1CA, PTGER2, RAB22A, RACGAP1, RB1, SOCS1, STMN1, WAS, YKT6, YWHAH, ZMIZ1
Column: 42003_2021_2140_MOESM6_ESM.txt--CXCL10
Caption: Supplemental Data 3

Genes (40): ABCA9, ABCC5, ACAA1, ACVRL1, AP3B1, ATP5PB, AURKA, BRPF3, CASP1, CKS1B, CSF3R, DLK2, DUSP3, ELANE, ENO3, GDA, ITGAE, JUP, LAMP3, LDHA, LSM1, MTOR, MYC, MYOG, NCK1, NME4, ORM1, OVOL2, PPP1R15A, PPP3R1, RAP1GAP, SEMA3B, SGCB, SGK1, SLC25A13, SUV39H1, TFDP1, TMCC2, WDR37, ZNF639
Column: 42003_2021_2140_MOESM6_ESM.txt--PLK2
Caption: Supplemental Data 3

Genes (40): ACSL5, ACTN2, BLVRA, CASP9, CDKN3, CENPF, CLCN2, CRYZ, DLG5, ECM1, EIF2S2, FBP1, GBP4, GNAI1, HCCS, HGF, HMGCR, HMMR, HSP90B1, ICAM1, IL1B, ITPK1, KPNA2, MERTK, MUC1, MYC, MYH4, PIM1, PLAT, PNRC1, POLH, PRIM1, PRIM2, RETSAT, SDAD1, SOD2, SPI1, TPD52, WNT16, ZMIZ1
Column: 42003_2021_2140_MOESM6_ESM.txt--BHLHE40
Caption: Supplemental Data 3

Genes (40): ABCA2, AEBP1, AGO2, APOC1, ATP6V1H, CDA, CDK4, CLU, E2F1, EIF4A2, ESRRA, GAPDH, GATA1, GYPC, HADHB, HMOX1, HPGD, IL4, INSIG1, KIF20B, LAMA2, LONP2, MAP3K7, MAPKAPK2, MSH2, NCOA7, PDK3, PMP22, RAB40C, RBP4, RDH16, RELA, SLC35B2, SLC6A14, SOX3, TMEM164, TNFRSF21, VPS28, WARS1, ZNRF4
Column: 42003_2021_2140_MOESM6_ESM.txt--EGR2
Caption: Supplemental Data 3

Paper: PMC8175556 (part 1 of 3)
